Paper: PMC6675571
Source: Rummagene, which extracts columns of genes from supplementary tables. Genes are given as human symbols even where the study used another organism, and not in the table's order.

Column: v1.xml-Table_1-Gene_symbol
Genes (184): ABHD2, ACACB, ACOXL, ADCY2, AFF1, AGO2, AK3, ALG9, ALKBH8, ATP2A2, BABAM2, BAZ2B, BCR, CAMK2A, CAMK2D, CCDC148, CD36, CDH13, CDH7, CDHR3, CDK14, CELF2, CELSR1, CEP128, CFAP57, CGRRF1, CLSTN2, DCLK1, DDX27, DGKH, DIAPH1, DIP2C, DNAJC16, DOCK3, DPY19L3, DSEL, DYNC2I1, EDAR, EGFR, ELAVL2, EPHA5, FAM13A, FBN1, FBXO28, FGF12, FGFR2, FGGY, FOXN3, FRMD3, FUT9, GAA, GABBR2, GNA12, GNAI1, GNAL, GNG4, GRIK1, GSTA2, GUCA1A, HMOX1, ICAM3, IGFBP7, IGSF21, IMPG1, INO80, IQGAP2, ITGAV, JAK1, JAM3, JCAD, KCNAB1, KCNB1, KCNC2, KCNIP4, KCNK1, KHDC1, KIF13B, KIF1A, KLF12, KLHL20, KLHL3, LARGE1, LDLRAD4, LEF1, LHFPL3, LMO7, LMOD3, LRRC74A, LRRFIP1, LYPD5, MACROD1, MARCHF1, MBNL2, MBP, MDH1, MFSD11, MTMR3, MYCBP2, MYO18B, MYO5B, NAALAD2, NAV2, NCALD, NCAN, NDUFAB1, NDUFS2, NFIB, NIPBL, NME7, NPFFR2, NR3C1, NUP214, OC90, OR1B1, PALB2, PARD3, PCDH7, PCLO, PDE10A, PHF20, PIK3R1, PLCL2, PPM1B, PPP2R2A, PPP2R2C, PRKCE, PRPF18, PRR16, PRSS55, PTN, PTPRK, PTPRO, PYDC2, RABEP1, RABGAP1L, RAD51B, RASGRF2, RBM23, RC3H1, RLF, RORB, RSPO4, RXRG, RYR3, SACK1F, SCAMP1, SHISA9, SLC39A3, SLC8A1, SORCS2, SPAG16, SPARC, STAB1, STK24, STX12, SVIL, TBC1D22B, TBXAS1, TEAD1, TENM4, TIAM1, TLE4, TMEM252, TNIK, TPH1, TPST2, TRANK1, TRPM2, TRPM3, TRPV3, TRRAP, TSHZ2, TSPAN8, VAMP7, VPS50, WDR7, WHRN, WNK2, XXYLT1, ZDHHC14, ZHX2, ZNF274, ZNF536, ZNF618
